Paper: PMC4255802
Gene lists read by software from the paper's tables and supplementary files (Rummagene). Names were converted to human gene symbols, whatever the organism studied; row order is not kept.

Column: phy2-2-e12187.nxml--Unnamed_0
Caption: suggesting a trend toward reduction in muscle adipocytes. Other perilipins did not change significantly (**Table 3**)  PLIN mRNA percent changes after a 12‐week training interventionmRNAseqPLIN1PLIN2PLIN3PLIN4PLIN5
Genes (5): PLIN3 PLIN4 PLIN5 PLIN2 PLIN1
